Gene lists read by software from the paper's tables and supplementary files (Rummagene). Names were converted to human gene symbols, whatever the organism studied; row order is not kept.

Genes (42): PPARGC1B, GPR37, DCST2, CDKN2B, RALY, KIAA0930, MTAP, TUBB3, DTNB, HERC2, CASP8, RAPGEF1, MC1R, MYNN, AGR3, CYP1B1, PLXNB2, RAPGEF5, TYR, DSTYK, MKLN1, TERT, RTEL1, TP53, SLC45A2, TLCD5, MITF, CDK10, TYRP1, STN1, CDH1, CCND1, AHR, MFSD12, FHIP2B, MX2, PLA2G6, CLPTM1L, MCF2L, ATM, CDKN2A, HLA-DQB2
Column: PCMR-39-0-s001.docx-0-Nearest_gene

Paper: PMC13586051
